Paper: PMC11814479
Gene lists read by software from the paper's tables and supplementary files (Rummagene). Names were converted to human gene symbols, whatever the organism studied; row order is not kept.

Column: MGG3-13-e70073-s001.pdf-0-A2M
Genes (79): APOA1, ATP2A1, AIMP1, ARMC9, ATM, AIFM1, AGRN, AAAS, AIMP2, ACADVL, ADRA2B, ACADL, AGL, ADCY5, APOE, AMPD1, ATP1A1, ACVR1, ACTA1, AP4S1, ALG3, AP5Z1, ATP1A2, ALDH18A1, ACOX1, ASAH1, AGK, ASPA, AARS2, ACER3, ATP13A2, COA8, ADAM10, ANO3, ALG2, ARHGEF10, ALDH3A2, ALG14, ADSS1, ADAR, ABCB7, ALS2, ANO10, ACAD9, ATCAY, ARSI, APP, ABCA7, ATL1, ARSA, ANG, ATP1A3, AP4E1, AMPD2, ANO5, ANXA11, ADH1C, ADCY6, ARL13B, APTX, ABHD12, AFG3L2, ABHD5, ATN1, AP4B1, AMACR, AR, ALAD, ALDOA, ADGRG6, ACADM, AARS1, AP4M1, ATL3, ABCA1, ATAD3A, ASCC1, ACADS, AHI1

Column: MGG3-13-e70073-s001.pdf-0-ATP2B3
Genes (79): CFL2, CHRND, CHRNE, CAVIN1, ATP7B, BAG3, CHUK, CACNA1S, POPDC1, ATP8A2, COASY, CHMP2B, CCDC88C, CA8, CNTNAP1, CNTN2, CNTN1, CCNF, CHAT, CEP120, AUH, C9orf72, CEP41, BEAN1, ATXN7, CLN6, B9D1, CLTCL1, BIN1, CLCN1, CIZ1, CHRNA1, CPLANE1, CAMTA1, CNBP, CASQ1, ATXN3, CC2D2A, B3GALNT2, CLCN2, CHST14, B4GALNT1, BCAP31, ATP7A, CLN5, CCDC78, CCT5, CLN3, COL4A1, C19orf12, CACNA1A, CHKB, COL6A1, ATP2B4, BICD2, B4GAT1, CLCF1, CA2, CACNA1B, CHRNG, COL12A1, BCS1L, CACNA1G, CLN8, B4GALT1, BSCL2, ATXN10, COL13A1, CEP104, CASK, CACNB4, CEP290, CFAP410, CAPN1, CHRNB1, CAPN3, CAV3, ATXN1, COL4A2

Column: MGG3-13-e70073-s001.pdf-0-COL6A2
Genes (79): EIF2B2, DST, COL6A3, DNA2, EFHC1, CTNND2, CSPP1, EIF2B1, DPAGT1, DCAF8, COX6A1, DAO, DMPK, CSTB, EARS2, DES, DAG1, CP, CTSD, CPT2, DDHD2, EEF2, DNAJC13, DHCR24, CRYAB, DYNC1H1, CRAT, COQ2, CSF1R, CPT1C, EGR2, CTC1, DNAJC12, DARS1, DNAJC5, DGAT2, COLQ, COQ8A, DSTYK, DOK7, COX10, DPM3, DRD2, DPM2, DCTN2, DMD, DNAJC6, DYSF, DMXL2, CPOX, DNAJB2, DDB2, DNM2, CYP7B1, DHTKD1, CWF19L1, DPM1, DLAT, EIF2B3, ECHS1, DDHD1, DUX4, DCTN1, DRP2, DOLK, DNMT1, CYP2U1, CYP27A1, EIF2B4, DARS2, COX15, DDC, COQ9, CTSA, CTDP1, DSE, DNAJB5, CPLX1, DCAF17

Column: MGG3-13-e70073-s001.pdf-0-EIF2B5
Genes (78): FGD4, GAA, EXOSC8, GALC, ERLIN2, ENO3, GABRG2, FBXO7, ERLIN1, GJB1, GFM1, FGF14, ELOVL5, ERCC5, EIF4G1, GBA1, GCDH, FRG1, GABRD, GDAP1, EPM2A, FLNC, FBN2, ETHE1, HYCC1, FOLR1, FKTN, GAD1, FLAD1, ETFDH, FIG4, FUCA1, FUS, ELP1, ERGIC1, GAN, EXOSC3, GFPT1, FBXO38, GBE1, FOXRED1, FBXL4, ERCC6, ERBB3, FARS2, GFER, FDX2, FKBP10, ERBB4, FTL, FA2H, G6PC1, ENTPD1, ERCC8, FLRT1, FHL2, ERCC3, FKRP, ERCC4, GIGYF2, FLVCR1, ETFB, EPHA4, GBA2, GFAP, FLVCR2, ELOVL4, EPRS1, GABRA1, FECH, EMD, FBLN5, FBN3, FKBP14, ERCC2, GCH1, ETFA, FBN1

Column: MGG3-13-e70073-s001.pdf-0-GJB3
Genes (79): ITPR1, IGHMBP2, ITM2B, HYLS1, HPRT1, GLRA1, INPP5K, HEXB, KAT6B, IRF6, HSPB8, KCNC1, KCNA1, GNB4, HNRNPA2B1, HACD1, INF2, HMBS, GYS1, IBA57, HSPB1, ITGA7, IFT140, GRID2, ISCU, GLA, JRK, HIBCH, HTT, HRAS, GRN, GOSR2, KCNA2, HOXD10, HSD17B4, HARS1, IDS, INPP5E, HSPB3, GSN, KCND3, HIKESHI, GRM1, GLRB, JPH3, GMPPB, IARS2, ISCA2, GM2A, GLDN, HPCA, GOLGA2, HTRA2, GLUD2, CRPPA, GLB1, HACE1, HINT1, KCNJ10, GNAL, IFT172, HEXA, HADHB, KCNE3, GNAO1, HADH, CILK1, HADHA, JPH1, GNE, KARS1, IFIH1, HK1, GLE1, HSPG2, HNRNPA1, KBTBD13, IFRD1, GYG1

Column: MGG3-13-e70073-s001.pdf-0-KCNJ18
Genes (78): LTBP4, MCM3AP, KLHL7, L1CAM, KIF14, LRPPRC, MKS1, KCTD7, LMNB1, KLHL41, KMT2B, KLHL24, MATR3, MR1, KCTD17, KLHL9, MICU1, LARGE1, LMOD3, LAMP2, KLHL40, KIAA0586, MSTN, LAMA1, KCNJ2, MME, LAMA2, MAPT, KIF1C, LAS1L, LRP4, LGI4, MRE11, LPIN1, MED25, KCNQ3, KIF1A, MPO, MAG, MECP2, LITAF, LYST, LMNA, MPV17, MLC1, MAP3K20, KCNT1, LRSAM1, KCNQ2, KCNJ5, MECR, KLC2, KCNMA1, KIDINS220, KY, LRRK2, KIF5A, KIAA0753, LIPT1, MCOLN1, L2HGDH, MORC2, KATNIP, MPZ, LIMS2, MFSD8, LDB3, LMNB2, MAMLD1, KIF1B, MARS2, KIF21A, LYRM7, MEGF10, MFN2, KIF7, LAMB2, KDM5C

Column: MGG3-13-e70073-s001.pdf-0-MTFMT
Genes (79): NALCN, NOTCH3, P4HA1, MYOD1, PDSS2, MYH7, NTRK1, NOP56, NDUFS3, PANK2, OCLN, PDHX, NPC2, PDGFB, NDUFS7, MTMR2, NEFL, NDUFS8, PAX6, COXFA4, NPHP1, NPC1, PDE6D, NDUFA10, NHLRC1, NDUFA1, PDE10A, NDUFAF6, NKX2-1, NEK9, NDUFA9, PCDH19, MTM1, NEB, ORAI1, MTMR14, PDGFRB, PC, NDUFS4, NDUFA2, NDUFA12, MYO9A, PARK7, PDYN, NUP62, NDUFV1, PDHB, MYBPC1, NAIP, MYH2, OPA1, NFU1, NAGLU, MYH3, NOS3, OPTN, NGF, MTTP, PDE8B, NDUFS1, OPA3, PDHA1, NT5C2, NDUFS2, MYO18B, PEX1, MYH14, MUSK, PEX10, MYH8, NDUFAF5, MYPN, MYF6, NEK1, NDRG1, PDK3, MYOT, MTPAP, NIPA1

Column: MGG3-13-e70073-s001.pdf-0-PEX11B
Genes (79): PRICKLE1, PRDM8, PEX5, POMGNT2, PLEKHG5, PFKM, PEX2, PON2, PGK1, POLR1C, PLEC, PLA2G6, PIBF1, PPP2R2B, PEX14, PHKA1, PMP2, PGM1, PRPS1, PGAP1, PFN1, PIEZO2, PRICKLE2, PNPLA8, PRRT2, PIGN, PHKB, PIGT, PNPT1, PMP22, PRKN, PLAA, PNPLA6, PEX26, PPOX, PIP5K1C, PIK3R5, PMM2, POLG, PEX19, PON3, PEX12, POMK, PPT1, PLAU, PHKA2, POGLUT1, PINK1, PIGA, PHKG2, PRKCG, PRDM12, PRPH, PRNP, PLP1, PHYH, PGAM2, PEX13, POMT1, POLR3A, POLR3B, PEX7, PNKD, PEX16, PLOD2, PMPCA, PREPL, PRKAG2, POMGNT1, POMT2, PNKP, PNPLA2, PEX3, PRKRA, PHGDH, PLEKHG4, PPARGC1A, PLEKHG2, POLG2

Column: MGG3-13-e70073-s001.pdf-0-PRX
Genes (79): RIPK4, RRM2B, PTRH2, SGCB, RTN2, SCN1B, PSEN2, SEMA3A, SDHA, SLC12A6, SCARB2, SGCE, RBCK1, RAI1, REEP2, SLC16A1, PYCR2, SLC17A5, SCP2, RAB3GAP2, SETX, SH3TC2, SERPINI1, SELENON, SLC18A2, SCN8A, SGCA, PYGM, RPGRIP1L, RBM7, REEP1, SAMHD1, PYROXD1, SAMD9L, RARS2, SEPSECS, RETREG1, SCYL1, SERAC1, RAB39B, SACS, SCN10A, RPIA, SCN11A, SCN2A, SGPL1, RNASEH2C, PUS1, SIGMAR1, RAB7A, SBF1, PSEN1, SLC18A3, RAPSN, RNF216, RYR1, REPS1, RUBCN, RNASEH2A, RNF170, PTS, RXYLT1, RNASEH2B, RNASET2, PSAP, SCN9A, SCO2, SBF2, RARS1, SDHAF1, SCN4A, SGCD, QDPR, SIL1, SCN1A, SCO1, SGCG, SEPTIN9, RNF168

Column: MGG3-13-e70073-s001.pdf-0-SLC19A3
Genes (77): SMPD1, SPTLC2, SLC1A3, SORL1, SMN1, TBC1D24, SLC2A1, SQSTM1, SNCA, SPTBN2, SLC6A5, TAF15, SMCHD1, STXBP1, SNTB1, SPAST, SUCLG1, SYNJ1, SPTAN1, SYT14, SMAD3, TBCE, SPG11, SLC25A1, SUCLA2, STN1, SUMF1, SLC25A46, SLC20A2, SLC25A4, TBP, SOX10, SLURP1, SLC52A2, SNAP25, SLC9A6, SLC25A15, SNX14, SOD1, TBK1, SLC25A12, SLC30A10, SLC1A4, SLC35A3, SLC25A20, TANGO2, TCTN3, SLC25A3, SLC52A3, SLC39A14, SPG21, SLC22A5, TDP1, SPART, TCAP, SPR, TCTN2, SNCB, SYT2, SLC33A1, STAC3, TACO1, TAF1, SURF1, SLC6A3, SLC25A19, SYNE2, TCTN1, SLC5A7, STIM1, SPEG, SYNE1, SPTLC1, SLC7A2, TARDBP, SPG7, STUB1

Column: MGG3-13-e70073-s001.pdf-0-TDP2
Genes (79): TMEM106B, TRIP4, TMEM138, TMEM67, VMA21, TSEN15, TRIM63, RXYLT1, TK2, TRAPPC11, VAMP1, VRK1, THAP1, TTBK2, TRIM54, TYROBP, TRPC3, TREM2, UQCRQ, VPS35, UBE3A, UBA1, TRPV4, TUFM, TPP1, TGFB3, VAPB, TGM6, UBQLN2, TFG, TMEM43, TPM3, UROS, VPS33B, TRPA1, TNNT1, TNNT3, TMEM237, TMEM126B, TUBA4A, VPS11, TWNK, VPS13A, VPS13C, TSFM, TIA1, TRIM2, TTR, TUBB3, TPK1, TREX1, VPS37A, TNPO3, TECPR2, TMEM240, TTN, VIPAS39, TUBB4A, USP8, TUBB2B, TOR1A, VCP, TRIM32, TRMU, TOR1AIP1, UROD, TENM4, TNNI2, TPM2, VAC14, TSEN2, UCHL1, VLDLR, TMEM216, TSEN54, TH, TMEM231, TYMP, UNC13A

Column: MGG3-13-e70073-s001.pdf-0-WASHC5
Genes (20): WWOX, XPA, WDR81, ZFYVE26, WFS1, XPC, ZFR, WDR73, XK, ZC4H2, YARS2, WDR48, WDR45, YARS1, ZFYVE27, ZBTB42, ZNF592, WNK1, XPR1, ZNF423

Column: MGG3-13-e70073-s001.pdf-1-Gene
Genes (18): CNTN2, HTT, ABCA7, TTN, HSPG2, ATP13A2, ELP1, AIMP1, MECR, GDAP1, EXOSC8, CLCN1, POMGNT1, C19orf12, MCM3AP, LAMA1, KIDINS220, LPIN1
